Gene lists read by software from the paper's tables and supplementary files (Rummagene). Names were converted to human gene symbols, whatever the organism studied; row order is not kept.

Genes (5): CD163 CD8A MPO NCAM1 CD68
Column: cancers-13-00520.nxml--Antibody
Caption: slides were stained by an automated immunostaining system (Thermo Fisher) using the antibodies in **Table 3**  Antibodies used for the analysis of infiltrating immune cellsCD8CD20MPOCD68CD163CD56

Paper: PMC7866294
